Source: Rummagene, which extracts columns of genes from supplementary tables. Genes are given as human symbols even where the study used another organism, and not in the table's order.

Genes (8): ABCB1, ABCG2, HPRT1, IL6, TBP, TLR4, TLR8, YWHAZ
Column: KTIB_9_1860616.nxml--Primer
Caption: (Bio-Rad #1708840, Mississauga, ON, Canada). The sequences of the primers used are listed in **Table 1**  Sequence of the primers used to run the qPCR in this studyTargetABCB1ABCG2HPRTIL-6YWHAZTLR-3TLR-4TLR-8TBP

Paper: PMC8078541
